Paper: PMC7200219
Gene lists read by software from the paper's tables and supplementary files (Rummagene). Names were converted to human gene symbols, whatever the organism studied; row order is not kept.

Column: CTI2-9-e1127-s010.docx-4-Marker
Caption: tumor core was an independent predictor of prolonged survival (HR = 0.238, P < 0.00**1**)  Supplementary tables 1‐5  Click here for additional data file
Genes (18): PTPRC, CD19, CTLA4, IL3RA, HAVCR2, TIGIT, KLRB1, CD69, VSIR, ITGAE, CCR7, CD14, FUT4, LAG3, CD68, CD33, NCAM1, CD4
